Paper: PMC6411633
Gene lists read by software from the paper's tables and supplementary files (Rummagene). Names were converted to human gene symbols, whatever the organism studied; row order is not kept.

Column: main.nxml--Gene
Caption: correlated with CKS2 expression in both cohorts 1 and 2 were CDK1 and CCNB1 (**Table 1**)  Selected CKS2 Correlating Genes⁎FDR qNuclear and mitochondrial functionCDK1CCNB1MYCmtDNA replication and transcriptionSSBP1TFAMElectron transfer chainNDUFB6SDHBUQCRC2COX6A1ATP5OTricarboxylic acid cycleSUCLA2
Genes (11): ATP5PO, CCNB1, CDK1, COX6A1, MYC, NDUFB6, SDHB, SSBP1, SUCLA2, TFAM, UQCRC2
